Paper: PMC6075738 (part 18 of 18)
Gene lists read by software from the paper's tables and supplementary files (Rummagene). Names were converted to human gene symbols, whatever the organism studied; row order is not kept.

Column: NIHMS977848-supplement-6.xlsx-MixedTumorsNoDom_to_Other-Unnamed_157
Caption: we defined a ranked series of miRNAs that distinguish seminoma, EC, and other NSGCTs (**Table S5**)
Genes (1124): AADACL3 ABCC6 ABCC9 ABCG2 ABO ACKR3 ACOX2 ACSS3 ACTL6B ADAMTS4 ADAMTS7 ADAMTS9 ADCYAP1R1 ADGRA1 ADGRA2 ADGRB2 ADGRF4 ADGRG7 ADH6 ADRA1D AFP AGMAT AGR2 AGRN AGT AGXT2 AHSG AIFM3 AJAP1 AKR1D1 ALDH1A2 ALDOB ALPI ALPK2 ALS2CL AMBN AMBP AMER2 AMN AMOT AMOTL1 AMPH ANG ANGPT2 ANGPTL3 ANGPTL6 ANKFN1 ANKRD1 ANKS4B ANO5 ANPEP ANXA4 ANXA9 APLN APOA1 APOA2 APOA4 APOB APOBEC1 APOC3 APOM AQP10 ARC ARFGEF3 ARHGAP6 ARHGEF10L ARHGEF40 ARK2C ARL14 ARMCX1 ARSL ASCL1 ASGR1 ASGR2 ASL ASPDH ASPG ASPN ATOH1 ATP10B ATP13A4 ATP1B2 ATP8B1 AUTS2 AVPR1A B3GALNT1 B3GALT5 B3GNT5 B4GALT4 BAALC BAIAP2L2 BCL2L14 BCO1 BDKRB2 BEGAIN BEX1 BEX3 BGN BICC1 BMP2 BMP4 BMP5 BMP7 BOC BRSK2 BTBD19 C11orf86 C14orf132 C16orf89 C17orf78 C1QL3 C1QTNF12 C1QTNF2 C1orf116 C1orf210 C1orf226 C22orf15 C6 C9orf152 CA12 CA14 CA4 CA7 CACHD1 CACNA1A CACNA1D CACNG4 CACNG7 CACNG8 CADPS CALB1 CALCB CALCR CAMK2N1 CAPN6 CBLN2 CCDC141 CCDC160 CCDC177 CCDC183 CCDC40 CCDC68 CCK CCKBR CCL15 CCN1 CCN2 CCND1 CD177 CD24 CD248 CD36 CD93 CDC20B CDC42EP5 CDH11 CDH13 CDH17 CDH20 CDHR2 CDHR5 CDK14 CDK6 CDKN1C CDX2 CEL CELF3 CELF4 CER1 CES2 CFAP100 CFAP45 CFTR CH25H CHDH CHP2 CHRM4 CHRNA9 CHRNB2 CHST1 CHST13 CHST7 CHST9 CIDEC CKB CLCN4 CLDN1 CLDN14 CLDN18 CLDN19 CLDN2 CLDN3 CLDN4 CLDN7 CLDN9 CLIC6 CLMP CLRN1 CLXN CMKLR2 CMTM8 CNKSR3 CNN3 CNTN1 CNTN2 COL11A1 COL11A2 COL12A1 COL14A1 COL16A1 COL18A1 COL1A1 COL1A2 COL21A1 COL25A1 COL26A1 COL28A1 COL2A1 COL3A1 COL5A1 COL5A2 COL5A3 COL6A1 COL6A2 COL6A3 COL7A1 COL8A2 COL9A1 COL9A2 COLEC10 COPZ2 CPA1 CPA3 CPLX2 CPZ CRABP2 CRB2 CREB3L1 CREB5 CRHR2 CRIPTO CRIPTO3 CRISPLD1 CRX CSPG4 CSRNP3 CST1 CST4 CTHRC1 CTPS2 CTSE CTTNBP2 CXCL1 CXCL5 CYGB CYP24A1 CYP26A1 CYP2B6 CYP2J2 CYP2W1 CYP3A5 CYP3A7 CYP4A11 CYP4F12 CYP4F3 CYTL1 DAB1 DACH1 DACT1 DAZ1 DCT DCX DDAH1 DDC DDR2 DEFA6 DGKB DGKI DIO3 DIRAS2 DKK1 DKK2 DKK4 DLG2 DLGAP2 DLK1 DLX1 DLX2 DLX5 DLX6 DMBT1 DMRTA2 DMRTC1B DMTN DNAAF19 DNAH12 DNAH2 DNER DNMT3B DOK5 DOK6 DPP4 DPYSL4 DRC7 DRD2 DSCAM DSEL DTNA DUSP15 DUSP26 DUSP4 DUSP8 DYNLT4 DYNLT5 EBF3 ECEL1 ECRG4 EDN1 EDN3 EDNRA EDNRB EFCC1 EFHC2 EFNB1 EGFL6 ELN EMILIN1 EMILIN3 EMP1 ENPEP ENPP7 ENTPD3 EPHA1 EPHA2 EPHA3 EPHX2 EPS8 EPS8L2 EPS8L3 EPYC ERG ERP27 ESM1 ETS2 EVA1A EYA4 F10 F13A1 F2 F2RL2 F5 FAAH2 FABP1 FADS6 FAM107A FAM131B FAM163A FAM167A FAM171B FAM184B FAM3D FAM89A FAT4 FBN2 FERMT1 FEZF1 FGB FGF1 FGF17 FGF2 FGF3 FIBIN FKBP10 FLRT3 FMO1 FMOD FN1 FOLH1 FOSL1 FOXA1 FOXA2 FOXB1 FOXC2 FOXD1 FOXF1 FOXF2 FOXI2 FOXJ1 FOXL1 FOXQ1 FRZB FSHR FST FSTL1 FTCD FUT2 FUT6 FUT9 FXYD3 FYB2 FZD2 FZD7 GABRA2 GABRB3 GABRP GAL GALNT10 GALNT3 GALNT4 GALNT5 GALNT9 GAP43 GAS2 GATA5 GATA6 GDAP1L1 GDF10 GDF15 GFI1B GFPT2 GGT6 GHR GIPC2 GJA1 GJB1 GJC3 GLI3 GLOD5 GLP1R GLT8D2 GP2 GPA33 GPC3 GPC6 GPM6B GPR143 GPR26 GPR50 GPR62 GPR88 GPRIN2 GPX7 GPX8 GRAMD2B GRHL3 GRIA1 GRIA3 GRIK1 GRIK3 GRIK5 GRIN1 GRIN2B GRIN3B GRIP1 GRM3 GRM5 GRPR GSC GULP1 HABP2 HAND1 HAPLN1 HAPLN4 HAS2 HAS3 HAVCR1 HCN3 HECW1 HEPH HES1 HES5 HGD HGF HHIP HHLA2 HID1 HMGA2 HMGCS2 HNF1A HNF4A HNF4G HOATZ HOOK1 HOXA10 HOXA11 HOXA13 HOXA5 HOXA6 HOXA9 HOXB6 HOXB8 HOXC11 HP HPGD HPGDS HPN HPR HRCT1 HRH1 HRH3 HS6ST2 HS6ST3 HSD11B2 HSD17B2 HTR2A HTR2C HTR4 IBSP ID3 IFITM5 IGDCC4 IGF2 IGF2BP3 IGSF9 IHH IL11RA IL17RD IL17RE IL1RAPL2 IL5RA INHBA INS-IGF2 INSM1 IRS4 ISX ITGA1 ITGA2 ITGA8 ITGB6 ITGB8 ITIH2 ITIH3 ITPRID1 JPH1 KALRN KAZALD1 KCNA5 KCNE4 KCNF1 KCNIP1 KCNJ13 KCNJ16 KCNJ3 KCNMB4 KCNQ2 KCNT2 KCNV1 KDELR3 KHK KIF1A KIF26B KISS1R KITLG KL KLHDC7A KLHL31 KNDC1 KRT18 KRT19 KRT8 KRT81 LAMA2 LAMB1 LAMB3 LCN15 LCTL LGALS12 LGALS4 LGI1 LGI3 LGR5 LHX1 LHX5 LIF LIMCH1 LIPC LIPG LIX1 LMO1 LMO7 LMTK1 LMX1A LOX LPAR4 LRATD1 LRFN5 LRIG3 LRP1B LRP2 LRRC1 LRRC15 LRRC17 LRRC18 LRRC2 LRRC31 LRRC3B LRRC4C LRRC55 LRRN1 LRRN2 LRRTM2 LRTM1 LSAMP LUM LURAP1L LY6G6D MAB21L1 MAB21L2 MAB21L4 MACC1 MACIR MADCAM1 MAK MALL MAOA MAPK10 MAPT MARCKS MARVELD3 MASP1 MATN1 MATN3 MCHR1 MECOM MEGF10 MEIS3 MEOX2 MEST MFAP2 MFAP4 MFRP MFSD6L MGP MID1 MID2 MISP MLC1 MLLT11 MLXIPL MMEL1 MMP1 MMP10 MMP13 MN1 MOGAT2 MOGAT3 MOXD1 MPPED1 MPZL2 MSX1 MTARC2 MTMR11 MTTP MUC13 MUC17 MUC2 MUC20 MXRA5 MXRA8 MYCT1 MYH2 MYORG NAT8 NAV2 NCAM1 NDNF NECAB2 NECTIN1 NECTIN3 NEDD4L NEFM NES NEUROG2 NGF NHERF4 NHLH1 NHSL1 NID1 NID2 NKAIN1 NKX2-3 NLGN1 NLGN3 NMNAT2 NMRK2 NNAT NOG NOS1AP NOTCH3 NOTUM NPAS2 NPC1L1 NPR3 NPTX1 NPY NR0B2 NR1I2 NR2E1 NR2F1 NRN1 NRSN1 NTM NTN1 NTRK2 NTS NTSR1 NUP62CL NXPH1 NYAP2 OAF ODC1 OGN OIT3 OLFM3 OLFM4 OLFML2B OSBP2 OSBPL10 OSR1 OTX1 OTX2 OVOL1 P2RY1 P3H3 PADI1 PALM2AKAP2 PAMR1 PAPPA PAPPA2 PAPSS2 PAQR5 PAX6 PCDH11X PCDH12 PCDH18 PCDH19 PCDHA4 PCDHAC2 PCDHB10 PCDHB5 PCDHB6 PCDHB7 PCDHB9 PCDHGB6 PCOLCE PCP4 PCSK2 PCYT1B PDE10A PDE11A PDE1A PDGFRA PDGFRB PDYN PDZD4 PDZD7 PDZK1 PDZK1IP1 PDZRN3 PEAR1 PGLYRP1 PGM1 PGRMC1 PHACTR3 PHEX PHF21B PHLDA1 PHYHIPL PID1 PIMREG PIPOX PJA1 PKDCC PKLR PKNOX2 PLA2G12B PLA2G3 PLAC9 PLAGL1 PLAT PLCH1 PLCXD3 PLEKHA6 PLEKHG6 PLK2 PLPP2 PLPPR1 PLS1 PNLIPRP1 PNMA6A PNPLA5 PODNL1 POF1B POSTN POU2F3 POU4F3 PPARGC1A PPEF1 PPL PPP1R17 PPP1R3G PPP2R2B PRAMEF18 PRAP1 PRDM16 PRDM5 PRELID2 PREX2 PRG4 PRKAR1B PRND PROC PRODH2 PROKR1 PROX1 PRR15L PRR29 PRRX1 PRSS1 PRSS3 PRSS33 PRSS35 PRSS8 PTCHD4 PTGER1 PTGFR PTGIS PTN PTPRD PTPRH PTPRK PTPRO PTPRZ1 PTX3 RAB17 RAB26 RALYL RASD2 RASL11B RBBP8NL RBMS3 RBP4 RCN3 REG4 REPS2 RFLNA RGN RGS4 RHBG RHOBTB1 RIMBP2 RIN1 RIPOR3 RIPPLY3 RIT2 RNASE2 RND3 RNF128 ROR1 RPH3AL RSPO2 RTL1 RTP1 RUNX1T1 S100A14 S100P SACK1B SACK1E SALL3 SATB2 SBSPON SCARF2 SCD5 SCG2 SCGN SCNN1B SCNN1G SCRT2 SDCBP2 SDK1 SEC14L2 SEMA3B SEMA3E SEMA3F SEMA5A SEMA5B SERPINA6 SERPINC1 SERPIND1 SERTAD4 SESN3 SEZ6 SEZ6L SFRP1 SGCD SGIP1 SH3RF2 SH3RF3 SHANK2 SHBG SHC3 SHISA2 SHISA7 SHISA9 SHISAL1 SLC10A2 SLC12A2 SLC12A8 SLC13A2 SLC13A4 SLC13A5 SLC15A1 SLC16A14 SLC16A2 SLC17A8 SLC18B1 SLC19A3 SLC1A1 SLC1A2 SLC22A2 SLC22A23 SLC22A7 SLC22A8 SLC23A1 SLC27A2 SLC29A4 SLC2A1 SLC2A10 SLC2A3 SLC30A10 SLC32A1 SLC34A3 SLC35D3 SLC35F1 SLC35G2 SLC38A3 SLC38A4 SLC39A12 SLC39A2 SLC39A5 SLC3A1 SLC44A3 SLC44A4 SLC45A1 SLC4A4 SLC4A7 SLC51B SLC5A12 SLC5A2 SLC5A9 SLC6A15 SLC6A4 SLC7A14 SLC7A9 SLC8A3 SLC9A2 SLCO2A1 SLIT2 SLIT3 SMARCA1 SMIM24 SMPDL3B SMTNL2 SNAI2 SNCAIP SNCG SORCS2 SORCS3 SOST SOWAHB SOX1 SOX11 SOX2 SOX21 SOX3 SOX9 SP5 SPDEF SPIN2A SPINK1 SPOCK1 SPOCK3 SPON1 SPP1 SPTLC3 SRD5A2 SRL SRPX SRPX2 SRRM4 SSTR1 SSTR2 SSTR5 ST14 ST18 ST6GAL2 ST8SIA2 ST8SIA3 STC1 STK26 STMN2 STYK1 SULF1 SULT1B1 SULT1E1 SV2A SYNPR SYP SYT11 SYT13 SYT4 SYT6 TACR1 TBC1D8B TBR1 TBX15 TBX4 TCEAL2 TCEAL7 TCF21 TCF7L2 TEKT2 TERF1 TF TFPI TFPI2 THBS1 THBS2 THBS4 THPO THRB THSD7A TIMP4 TLCD3A TLCD3B TM4SF18 TM4SF20 TM6SF2 TMC4 TMEM100 TMEM117 TMEM125 TMEM132E TMEM151A TMEM158 TMEM184A TMEM198 TMEM200A TMEM229A TMEM35A TMEM47 TMEM59L TMEM82 TMEM92 TMEM98 TMPRSS2 TMT1B TNC TNFAIP6 TNFRSF11A TNFRSF12A TNFSF11 TNIK TNMD TNN TOX3 TPPP3 TPRX1 TPSAB1 TPSB2 TRHDE TRIM10 TRIM15 TRIM67 TRPM3 TSPAN11 TSPAN12 TSPAN8 TTC29 TTR TUBB2A TUBB2B TWIST2 UCN2 UGT3A1 UNC13C UNC5D UNC93A UPK2 UPK3A USH2A USP44 VASN VAT1L VCAN VEPH1 VGLL1 VIL1 VIPR1 VSNL1 VSTM2L VSTM4 VTN WFDC2 WFIKKN2 WIF1 WLS WNT11 WNT5A WNT8B WSCD2 WWTR1 XKR5 XKR7 XPNPEP2 ZCCHC12 ZDHHC22 ZFHX4 ZIC2 ZIC3 ZIC5 ZNF474 ZNF620 ZNF843

Column: NIHMS977848-supplement-6.xlsx-MixedTumorsNoDom_to_Other-Unnamed_261
Caption: we defined a ranked series of miRNAs that distinguish seminoma, EC, and other NSGCTs (**Table S5**)
Genes (1124): AADACL3 ABCC6 ABCC9 ABCG2 ABO ACKR3 ACOX2 ACSS3 ACTL6B ADAMTS4 ADAMTS7 ADAMTS9 ADCYAP1R1 ADGRA1 ADGRA2 ADGRB2 ADGRF4 ADGRG7 ADH6 ADRA1D AFP AGMAT AGR2 AGRN AGT AGXT2 AHSG AIFM3 AJAP1 AKR1D1 ALDH1A2 ALDOB ALPI ALPK2 ALS2CL AMBN AMBP AMER2 AMN AMOT AMOTL1 AMPH ANG ANGPT2 ANGPTL3 ANGPTL6 ANKFN1 ANKRD1 ANKS4B ANO5 ANPEP ANXA4 ANXA9 APLN APOA1 APOA2 APOA4 APOB APOBEC1 APOC3 APOM AQP10 ARC ARFGEF3 ARHGAP6 ARHGEF10L ARHGEF40 ARK2C ARL14 ARMCX1 ARSL ASCL1 ASGR1 ASGR2 ASL ASPDH ASPG ASPN ATOH1 ATP10B ATP13A4 ATP1B2 ATP8B1 AUTS2 AVPR1A B3GALNT1 B3GALT5 B3GNT5 B4GALT4 BAALC BAIAP2L2 BCL2L14 BCO1 BDKRB2 BEGAIN BEX1 BEX3 BGN BICC1 BMP2 BMP4 BMP5 BMP7 BOC BRSK2 BTBD19 C11orf86 C14orf132 C16orf89 C17orf78 C1QL3 C1QTNF12 C1QTNF2 C1orf116 C1orf210 C1orf226 C22orf15 C9orf152 CA12 CA14 CA4 CA7 CACHD1 CACNA1A CACNA1D CACNG4 CACNG7 CACNG8 CADPS CALB1 CALCB CALCR CAMK2N1 CAPN6 CBLN2 CCDC141 CCDC160 CCDC177 CCDC183 CCDC40 CCDC68 CCK CCKBR CCL15 CCN1 CCN2 CCND1 CD177 CD24 CD248 CD36 CD93 CDC20B CDC42EP5 CDH11 CDH13 CDH17 CDH20 CDHR2 CDHR5 CDK14 CDK6 CDKN1C CDX2 CEL CELF3 CELF4 CER1 CES2 CFAP100 CFAP45 CFTR CH25H CHDH CHP2 CHRM4 CHRNA9 CHRNB2 CHST1 CHST13 CHST7 CHST9 CIDEC CKB CLCN4 CLDN1 CLDN14 CLDN18 CLDN19 CLDN2 CLDN3 CLDN4 CLDN7 CLDN9 CLIC6 CLMP CLRN1 CLXN CMKLR2 CMTM8 CNKSR3 CNN3 CNTN1 CNTN2 COL11A1 COL11A2 COL12A1 COL14A1 COL16A1 COL18A1 COL1A1 COL1A2 COL21A1 COL25A1 COL26A1 COL28A1 COL2A1 COL3A1 COL5A1 COL5A2 COL5A3 COL6A1 COL6A2 COL6A3 COL7A1 COL8A2 COL9A1 COL9A2 COLEC10 COPZ2 CPA1 CPA3 CPLX2 CPZ CRABP2 CRB2 CREB3L1 CREB5 CRHR2 CRIPTO CRIPTO3 CRISPLD1 CRX CSPG4 CSRNP3 CST1 CST4 CTHRC1 CTPS2 CTSE CTTNBP2 CXCL1 CXCL5 CYGB CYP24A1 CYP26A1 CYP2B6 CYP2J2 CYP2W1 CYP3A5 CYP3A7 CYP4A11 CYP4F12 CYP4F3 CYTL1 DAB1 DACH1 DACT1 DAZ1 DCT DCX DDAH1 DDC DDR2 DEFA6 DGKB DGKI DIO3 DIRAS2 DKK1 DKK2 DKK4 DLG2 DLGAP2 DLK1 DLX1 DLX2 DLX5 DLX6 DMBT1 DMRTA2 DMRTC1B DMTN DNAAF19 DNAH12 DNAH2 DNER DNMT3B DOK5 DOK6 DPP4 DPYSL4 DRC7 DRD2 DSCAM DSEL DTNA DUSP15 DUSP26 DUSP4 DUSP8 DYNLT4 DYNLT5 EBF3 ECEL1 ECRG4 EDN1 EDN3 EDNRA EDNRB EFCC1 EFHC2 EFNB1 EGFL6 ELN EMILIN1 EMILIN3 EMP1 ENPEP ENPP7 ENTPD3 EPHA1 EPHA2 EPHA3 EPHX2 EPS8 EPS8L2 EPS8L3 EPYC ERG ERP27 ESM1 ETS2 EVA1A EYA4 F10 F13A1 F2 F2RL2 F5 FAAH2 FABP1 FADS6 FAM107A FAM131B FAM163A FAM167A FAM171B FAM184B FAM3D FAM89A FAT4 FBN2 FERMT1 FEZF1 FGB FGF1 FGF17 FGF2 FGF3 FIBIN FKBP10 FLRT3 FMO1 FMOD FN1 FOLH1 FOSL1 FOXA1 FOXA2 FOXB1 FOXC2 FOXD1 FOXF1 FOXF2 FOXI2 FOXJ1 FOXL1 FOXQ1 FRZB FSHR FST FSTL1 FTCD FUT2 FUT6 FUT9 FXYD3 FYB2 FZD2 FZD7 GABRA2 GABRB3 GABRP GAL GALNT10 GALNT3 GALNT4 GALNT5 GALNT9 GAP43 GAS2 GATA5 GATA6 GDAP1L1 GDF10 GDF15 GFI1B GFPT2 GGT6 GHR GIPC2 GJA1 GJB1 GJC3 GLI3 GLOD5 GLP1R GLT8D2 GP2 GPA33 GPC3 GPC6 GPM6B GPR143 GPR26 GPR50 GPR62 GPR88 GPRIN2 GPX7 GPX8 GRAMD2B GRHL3 GRIA1 GRIA3 GRIK1 GRIK3 GRIK5 GRIN1 GRIN2B GRIN3B GRIP1 GRM3 GRM5 GRPR GSC GULP1 HABP2 HAND1 HAPLN1 HAPLN4 HAS2 HAS3 HAVCR1 HCN3 HECW1 HEPH HES1 HES5 HGD HGF HHIP HHLA2 HID1 HMGA2 HMGCS2 HNF1A HNF4A HNF4G HOATZ HOOK1 HOXA10 HOXA11 HOXA13 HOXA5 HOXA6 HOXA9 HOXB6 HOXB8 HOXC11 HP HPGD HPGDS HPN HPR HRCT1 HRH1 HRH3 HS6ST2 HS6ST3 HSD11B2 HSD17B2 HTR2A HTR2C HTR4 IBSP ID3 IFITM5 IGDCC4 IGF2 IGF2BP3 IGSF9 IHH IL11RA IL17RD IL17RE IL1RAPL2 IL5RA INHBA INS-IGF2 INSM1 IRS4 ISX ITGA1 ITGA2 ITGA8 ITGB6 ITGB8 ITIH2 ITIH3 ITPRID1 JPH1 KALRN KAZALD1 KCNA5 KCNE4 KCNF1 KCNIP1 KCNJ13 KCNJ16 KCNJ3 KCNMB4 KCNQ2 KCNT2 KCNV1 KDELR3 KHK KIF1A KIF26B KISS1R KITLG KL KLHDC7A KLHL31 KNDC1 KRT18 KRT19 KRT8 KRT81 LAMA2 LAMB1 LAMB3 LCN15 LCTL LGALS12 LGALS4 LGI1 LGI3 LGR5 LHX1 LHX5 LIF LIMCH1 LIPC LIPG LIX1 LMO1 LMO7 LMTK1 LMX1A LOX LPAR4 LRATD1 LRFN5 LRIG3 LRP1B LRP2 LRRC1 LRRC15 LRRC17 LRRC18 LRRC2 LRRC31 LRRC3B LRRC4C LRRC55 LRRN1 LRRN2 LRRTM2 LRTM1 LSAMP LUM LURAP1L LY6G6D MAB21L1 MAB21L2 MAB21L4 MACC1 MACIR MADCAM1 MAK MALL MAOA MAPK10 MAPT MARCKS MARVELD3 MASP1 MATN1 MATN3 MCHR1 MECOM MEGF10 MEIS3 MEOX2 MEST MFAP2 MFAP4 MFRP MFSD6L MGP MID1 MID2 MISP MLC1 MLLT11 MLXIPL MMEL1 MMP1 MMP10 MMP13 MN1 MOGAT2 MOGAT3 MOXD1 MPPED1 MPZL2 MSX1 MTARC2 MTMR11 MTTP MUC13 MUC17 MUC2 MUC20 MXRA5 MXRA8 MYCT1 MYH2 MYORG NAT8 NAV2 NCAM1 NDNF NECAB2 NECTIN1 NECTIN3 NEDD4L NEFM NES NEUROG2 NGF NHERF4 NHLH1 NHSL1 NID1 NID2 NKAIN1 NKX2-3 NLGN1 NLGN3 NMNAT2 NMRK2 NNAT NOG NOS1AP NOTCH3 NOTUM NPAS2 NPC1L1 NPR3 NPTX1 NPY NR0B2 NR1I2 NR2E1 NR2F1 NRN1 NRSN1 NTM NTN1 NTRK2 NTS NTSR1 NUP62CL NXPH1 NYAP2 OAF ODC1 OGN OIT3 OLFM3 OLFM4 OLFML2B OSBP2 OSBPL10 OSR1 OTX1 OTX2 OVOL1 P2RY1 P3H3 PADI1 PALM2AKAP2 PAMR1 PAPPA PAPPA2 PAPSS2 PAQR5 PAX6 PCDH11X PCDH12 PCDH18 PCDH19 PCDHA4 PCDHAC2 PCDHB10 PCDHB5 PCDHB6 PCDHB7 PCDHB9 PCDHGB6 PCOLCE PCP4 PCSK2 PCYT1B PDE10A PDE11A PDE1A PDGFRA PDGFRB PDYN PDZD4 PDZD7 PDZK1 PDZK1IP1 PDZRN3 PEAR1 PGLYRP1 PGM1 PGRMC1 PHACTR3 PHEX PHF21B PHLDA1 PHYHIPL PID1 PIMREG PIPOX PJA1 PKDCC PKLR PKNOX2 PLA2G12B PLA2G3 PLAC9 PLAGL1 PLAT PLCH1 PLCXD3 PLEKHA6 PLEKHG6 PLK2 PLPP2 PLPPR1 PLS1 PNLIPRP1 PNMA6A PNPLA5 PODNL1 POF1B POSTN POU2F3 POU4F3 PPARGC1A PPEF1 PPL PPP1R17 PPP1R3G PPP2R2B PRAMEF18 PRAP1 PRDM16 PRDM5 PRELID2 PREX2 PRG4 PRKAR1B PRND PROC PRODH2 PROKR1 PROX1 PRR15L PRR29 PRRX1 PRSS1 PRSS3 PRSS33 PRSS35 PRSS8 PTCHD4 PTGER1 PTGFR PTGIS PTN PTPRD PTPRH PTPRK PTPRO PTPRZ1 PTX3 RAB17 RAB26 RALYL RASD2 RASL11B RBBP8NL RBMS3 RBP4 RCN3 REG4 REPS2 RFLNA RGN RGS4 RHBG RHOBTB1 RIMBP2 RIN1 RIPOR3 RIPPLY3 RIT2 RNASE2 RND3 RNF128 ROR1 RPH3AL RSPO2 RTL1 RTP1 RUNX1T1 S100A14 S100P SACK1B SACK1E SALL3 SATB2 SBSPON SCARF2 SCD5 SCG2 SCGN SCNN1B SCNN1G SCRT2 SDCBP2 SDK1 SEC14L2 SEMA3B SEMA3E SEMA3F SEMA5A SEMA5B SERPINA6 SERPINC1 SERPIND1 SERTAD4 SESN3 SEZ6 SEZ6L SFRP1 SGCD SGIP1 SH3RF2 SH3RF3 SHANK2 SHBG SHC3 SHISA2 SHISA7 SHISA9 SHISAL1 SLC10A2 SLC12A2 SLC12A8 SLC13A2 SLC13A4 SLC13A5 SLC15A1 SLC16A14 SLC16A2 SLC17A8 SLC18B1 SLC19A3 SLC1A1 SLC1A2 SLC22A2 SLC22A23 SLC22A7 SLC22A8 SLC23A1 SLC27A2 SLC29A4 SLC2A1 SLC2A10 SLC2A3 SLC30A10 SLC32A1 SLC34A3 SLC35D3 SLC35F1 SLC35G2 SLC38A3 SLC38A4 SLC39A12 SLC39A2 SLC39A5 SLC3A1 SLC44A3 SLC44A4 SLC45A1 SLC4A4 SLC4A7 SLC51B SLC5A12 SLC5A2 SLC5A9 SLC6A15 SLC6A4 SLC7A14 SLC7A9 SLC8A3 SLC9A2 SLCO2A1 SLIT2 SLIT3 SMARCA1 SMIM24 SMPDL3B SMTNL2 SNAI2 SNCAIP SNCG SORCS2 SORCS3 SOST SOWAHB SOX1 SOX11 SOX2 SOX21 SOX3 SOX9 SP5 SPDEF SPIN2A SPINK1 SPOCK1 SPOCK3 SPON1 SPP1 SPTLC3 SRD5A2 SRL SRPX SRPX2 SRRM4 SSTR1 SSTR2 SSTR5 ST14 ST18 ST6GAL2 ST8SIA2 ST8SIA3 STC1 STK26 STMN2 STYK1 SULF1 SULT1B1 SULT1E1 SV2A SYNPR SYP SYT11 SYT13 SYT4 SYT6 TACR1 TBC1D8B TBR1 TBX15 TBX4 TBXT TCEAL2 TCEAL7 TCF21 TCF7L2 TEKT2 TERF1 TF TFPI TFPI2 THBS1 THBS2 THBS4 THPO THRB THSD7A TIMP4 TLCD3A TLCD3B TM4SF18 TM4SF20 TM6SF2 TMC4 TMEM100 TMEM117 TMEM125 TMEM132E TMEM151A TMEM158 TMEM184A TMEM198 TMEM200A TMEM229A TMEM35A TMEM47 TMEM59L TMEM82 TMEM92 TMEM98 TMPRSS2 TMT1B TNC TNFAIP6 TNFRSF11A TNFRSF12A TNFSF11 TNIK TNMD TNN TOX3 TPPP3 TPRX1 TPSAB1 TPSB2 TRHDE TRIM10 TRIM15 TRIM67 TRPM3 TSPAN11 TSPAN12 TSPAN8 TTC29 TTR TUBB2A TUBB2B TWIST2 UCN2 UGT3A1 UNC13C UNC5D UNC93A UPK2 UPK3A USH2A USP44 VASN VAT1L VCAN VEPH1 VGLL1 VIL1 VIPR1 VSNL1 VSTM2L VSTM4 VTN WFDC2 WFIKKN2 WIF1 WLS WNT11 WNT5A WNT8B WSCD2 WWTR1 XKR5 XKR7 XPNPEP2 ZCCHC12 ZDHHC22 ZFHX4 ZIC2 ZIC3 ZIC5 ZNF474 ZNF620 ZNF843
